Paper: PMC10588048
Gene lists read by software from the paper's tables and supplementary files (Rummagene). Names were converted to human gene symbols, whatever the organism studied; row order is not kept.

Column: 12964_2023_Article_1300.nxml--Gene_symbol
Caption: isolated through RISCI from over 30,000 transcripts, which cause cell death in HEK293T cell [**1**]  Novel anticancer genes identified through functional genetic screenZNF436-AS1ndaSMLR1ndTMEFF2LINC01529HYAL2NEIL2FBLN5YPEL4PHKA2LRRFIP2
Genes (8): FBLN5, TMEFF2, PHKA2, HYAL2, SMLR1, YPEL4, LRRFIP2, NEIL2
